Paper: PMC2981672
Gene lists read by software from the paper's tables and supplementary files (Rummagene). Names were converted to human gene symbols, whatever the organism studied; row order is not kept.

Column: v1.xml-Table_1-GeneSymbol_3
Genes (17): UGT2A3 UGT1A10 UGT1A6 SULT1A3 SULT1A2 UGT1A5 SULT1E1 SULT1A1 SULT1C2 UGT1A3 UGT1A8 UGT1A9 SULT2A1 UGT1A4 SULT1A4 UGT1A7 UGT1A1
